Paper: PMC12537159
Gene lists read by software from the paper's tables and supplementary files (Rummagene). Names were converted to human gene symbols, whatever the organism studied; row order is not kept.

Column: medi-104-e45362-s001.xlsx-S1-TableS1_The_targets_for_Asthma_and_BPA
Genes (1700): AADAT AARS2 ABCA5 ABCC10 ABCC8 ABCD1 ABCD3 ABI1 ACAN ACAT1 ACBD3 ACBD4 ACD ACIN1 ACLY ACOT9 ACSL3 ACSS3 ACTN4 ACTR6 ACVR1 ADAM10 ADAMTS1 ADAMTSL5 ADCK2 ADCK5 ADCY2 ADIPOR2 ADORA3 AFAP1L2 AGBL4 AGPS AGR2 AGRN AHDC1 AIDA AIFM1 AIPL1 AK2 AKIRIN2 AKR1C3 ALCAM ALG13 ALG5 ALG8 ALKBH8 ALS2 AMHR2 AMPD1 ANAPC10 ANAPC13 ANAPC2 ANK3 ANKRD12 ANKRD13A ANKRD13D ANKRD18A ANKRD44 ANKS1B ANKS3 ANXA7 AP1G2 AP3B2 AP4E1 APCDD1L APLP1 APOBEC4 APOF APTX AR ARFIP1 ARHGAP1 ARHGAP12 ARHGAP21 ARHGAP22 ARHGAP27 ARHGEF1 ARHGEF19 ARHGEF2 ARID3B ARID4B ARK2C ARL1 ARL6IP5 ARL8B ARMCX5 ARNT2 ARPC3 ARPC5 ARRB2 ARSG ART5 ASB12 ASB6 ASCC3 ASMTL ATAD1 ATF4 ATG10 ATG4A ATP10B ATP1B1 ATP1B2 ATP6AP2 ATP6V0E1 ATP6V1A ATP6V1G1 ATP6V1H ATPSCKMT ATXN1 ATXN2L ATXN3 ATXN3L AURKAIP1 AXIN1 B4GALT1 B4GALT4 BACE2 BAIAP2L2 BARD1 BAZ1B BBX BCCIP BCL11A BCL11B BCL9L BCLAF1 BCOR BCORL1 BCS1L BDP1 BEGAIN BEND5 BFAR BIN1 BLVRA BMP2 BMP4 BMP8B BMS1 BNC2 BNIP3 BOC BOLA3 BRD10 BRD2 BRD3 BRD4 BRD7 BRF1 BRIX1 BTBD1 BTC BTG3 C1GALT1C1 C1QTNF4 CA11 CA12 CABLES1 CABLES2 CACNA1F CACNA1H CACNA2D2 CAD CADM4 CADPS2 CALM2 CALML6 CAMK1D CAMK2B CAMK2D CAMKK2 CAMTA1 CAMTA2 CAPN12 CAPN6 CARD10 CASP4 CASP7 CATSPER3 CBFB CBX3 CBX6 CCDC50 CCDC77 CCDC90B CCL13 CCL22 CCL5 CCND1 CCNH CCNI CCNT1 CCNY CCT6A CCT6B CCT8 CD163 CD1E CD2 CD207 CD37 CD3E CD3G CD40LG CD55 CD58 CD96 CD99 CDC26 CDC42BPB CDC42EP4 CDH17 CDH2 CDH26 CDH7 CDK2AP1 CDK7 CDKAL1 CDKN1A CDKN1C CDV3 CEBPA CENPT CEP63 CEP68 CERCAM CERT1 CETN3 CFB CFDP1 CFI CGB5 CGGBP1 CGRRF1 CHCHD3 CHD4 CHD8 CHD9 CHERP CHM CHMP5 CHRNA6 CHST12 CHST6 CHSY1 CHUK CIC CIDEB CIRBP CISD1 CISD2 CIZ1 CKS2 CLCN3 CLDN12 CLDN2 CLEC11A CLEC2L CLEC3A CLEC4F CLIC4 CLIC5 CLPTM1 CLRN1 CLSTN1 CMPK1 CMTM3 CMTM8 CNKSR1 CNKSR3 CNNM1 CNOT12 CNOT6 CNOT8 CNTFR CNTROB COG6 COL27A1 COL2A1 COL9A2 COMMD8 COMP COPB1 COPS5 COPS7B COPS8 COQ10B COX19 COX7A2 COX7A2L COX7B COXFA4 CPAMD8 CPD CPEB3 CPNE1 CPSF3 CRLS1 CRTC1 CRYZ CSDE1 CSNK2A2 CSRNP3 CSRP2 CSTF2 CTBP1 CTDSP1 CTDSP2 CTNS CTSC CUEDC1 CX3CR1 CXXC5 CYB5B CYB5R1 CYB5R4 CYLD CYP2F1 CYP2W1 CYP4F8 D2HGDH DACT2 DAXX DBF4B DCAF10 DCAF6 DCLK2 DCLRE1C DCP2 DCST2 DCTN6 DCUN1D4 DCUN1D5 DDAH1 DDX1 DDX23 DDX3X DDX41 DDX47 DDX56 DDX59 DECR1 DEFB104B DEFB107A DERA DERL1 DERL2 DEXI DFFA DGCR8 DHRS7B DHX15 DHX29 DHX32 DHX34 DIP2C DISC1 DLAT DLD DLGAP4 DLK2 DLL3 DLX1 DMD DMRTC1 DNAH17 DNAJA1 DNAJB11 DNAJC1 DNAJC10 DNAJC12 DNAJC15 DNAJC2 DNAJC3 DNAJC30 DNAJC7 DNASE1L2 DNM1 DNTTIP1 DOK5 DOK7 DPAGT1 DPF2 DPH3 DPM1 DPP9 DPY19L1 DQX1 DSE DSG4 DUSP1 DUSP22 DUSP8 DVL2 DYNC1LI1 DYNLT3 DYRK2 DZIP1 ECHDC1 EDA EDARADD EEF1E1 EFEMP2 EFNA1 EFNA3 EFS EHBP1L1 EIF1B EIF2B2 EIF3G EIF3J EIF4G2 ELL2 ELL3 ELMOD2 EMID1 EMP3 ENC1 ENOPH1 ENPP4 ENTPD4 ENY2 EP300 EPAS1 EPCAM EPHB6 EPHX1 EPM2AIP1 EPRS1 EPS8L3 ERLIN2 ERN2 ERP44 ESYT1 ETF1 EXD3 EXOC3 EXOC6 EXOSC3 EXOSC8 EXPH5 EXTL1 F10 F2R FADD FAM120A FAM120AOS FAM193A FAM3A FARSB FASN FBF1 FBLN7 FBRS FBXL16 FBXO11 FBXO17 FBXO27 FBXO33 FBXO44 FBXO46 FBXO8 FBXO9 FBXW4 FBXW7 FCER1A FCHSD1 FDFT1 FGF4 FGF9 FGFRL1 FICD FKBP5 FLNB FLT3LG FLYWCH1 FMNL3 FNDC5 FOXA2 FOXE1 FOXH1 FOXJ2 FOXJ3 FOXP4 FRAS1 FRMPD1 FTH1 FUNDC1 FUT3 FXYD6 FZD2 FZD9 G3BP2 GABBR2 GAD1 GAL3ST1 GALM GARNL3 GAS2L3 GAST GATAD2B GBE1 GCA GCC1 GCH1 GCNT1 GDI2 GDPD5 GEMIN7 GET1 GFM1 GFPT1 GFRA2 GGA3 GGPS1 GHDC GHRL GJC2 GK GK5 GLE1 GLI2 GLI3 GLI4 GLRX GLRX3 GLT8D1 GMEB1 GMFB GMPR2 GNA11 GNAI2 GNAS GNAT1 GNB3 GNB4 GNB5 GNE GNG7 GNL2 GNL3L GNPAT GNPDA1 GNPNAT1 GOLGA5 GOLGA8A GOLGA8G GOLM1 GOLPH3 GOLT1A GORASP2 GOT1 GPC6 GPKOW GPR18 GPR22 GPR34 GPR39 GPRIN3 GPS2 GPSM3 GPX8 GRIA2 GRPEL1 GRPEL2 GSPT1 GSTM5 GTF2A2 GTF2F1 GTF2F2 GTF3C3 GTF3C6 GTPBP4 GTPBP6 H1-10 H1-2 H2AZ1 H2BC12 H2BC21 H2BC5 H4C3 H4C8 HADHB HAP1 HAPLN1 HCCS HCRTR1 HDAC10 HDAC2 HDHD2 HEBP2 HELT HERPUD2 HEXA HFE HIC2 HIGD1A HKDC1 HLA-DQB2 HLA-E HMG20B HNRNPR HOOK1 HORMAD1 HOXA6 HOXB8 HOXC4 HPDL HPRT1 HS3ST1 HS6ST2 HSP90AA1 HSP90AB1 HSPA1B HSPA8 HSPD1 HSPE1 HTATIP2 HTT HUS1 IARS2 ICAM4 ICMT IDH2 IDUA IFI44 IFIH1 IFT20 IFT70A IGF1R IGHMBP2 IGSF1 IKZF4 IL10RB IL16 IL17RD IL31RA IL34 IMMT IMPA1 INO80D INO80E INTS1 INTS6 IQCC IQGAP1 IQGAP2 IRAK3 IRF2BP1 IRF2BP2 IRF3 ISG20L2 ISLR ITFG1 ITGAE ITGB4 ITIH4 ITM2A ITM2B ITPKB ITPRIPL1 IVD IVNS1ABP JAG2 JPH2 JRK JUND KBTBD8 KCNA1 KCNAB3 KCNC4 KCNJ9 KCNK1 KCNU1 KCTD12 KCTD13 KCTD15 KCTD20 KCTD7 KDELR2 KDELR3 KDM1B KDM3B KDSR KEL KHDRBS1 KHNYN KIF1A KIF3C KIF7 KIT KLC3 KLF12 KLHDC3 KLHL15 KLHL22 KLHL27 KLRC1 KPNA3 KPNB1 KRABD2 KRT74 KRTAP4-3 LAIR1 LAMB3 LAMP2 LAP3 LARP1B LARP7 LATS2 LDAF1 LDHA LDOC1 LEPROTL1 LFNG LGALS13 LIPN LMBR1 LMF1 LMF2 LONP1 LOX LPAR4 LPL LRFN4 LRIG2 LRP1 LRP11 LRRC1 LRRC30 LRRTM2 LSM1 LSM5 LTBP3 LTBP4 LTC4S LTV1 LXN LY6G5B LY9 LYPLAL1 LYSMD2 LZTR1 LZTS2 MAML3 MAN2A1 MAN2B2 MAN2C1 MAOA MAP1LC3B MAP2K5 MAP3K13 MAP3K15 MAP3K8 MAPK6 MAPK8IP3 MAPKAPK5 MAPKBP1 MAPRE1 MARK2 MAST3 MAT2B MATR3 MBNL3 MCC MCEE MCL1 MCOLN2 MCPH1 MECR MED15 MED26 MED31 MED7 MED8 MEF2C MEIS1 MEN1 MET METAP2 METTL5 MEX3A MFAP2 MFHAS1 MFRP MFSD1 MGAT3 MGAT4B MGMT MGRN1 MICA MINK1 MIPOL1 MIS12 MITD1 MKX MLXIP MMAB MMADHC MMP11 MNT MON2 MORF4L1 MOSPD2 MPV17 MPZL2 MRPL1 MRPL13 MRPL22 MRPL3 MRPL32 MRPL33 MRPL36 MRPL39 MRPL42 MRPL47 MRPL50 MRPL52 MRPS17 MRPS18C MRPS21 MRPS24 MRPS28 MRPS33 MRPS7 MS4A2 MSH5 MSH6 MSLN MTA1 MTHFD2 MTHFS MTPN MTX2 MUC1 MYBBP1A MYCBP2 MYO1C MYO9A MYOZ3 MYPOP N4BP3 NAB2 NANOS3 NANS NAP1L1 NAPSA NARS1 NAT9 NBL1 NBPF20 NBR1 NCBP2 NCK1 NCOA3 NCOA5 NCOR2 NDFIP2 NDUFAB1 NDUFAF1 NDUFB10 NDUFB3 NDUFB5 NDUFB9 NDUFV2 NEK6 NEK8 NELL1 NEU4 NEUROD4 NEUROD6 NFE2L2 NFIC NFIX NFKBID NFU1 NFYB NFYC NGF NIBAN1 NISCH NKX1-2 NKX2-1 NLGN3 NME3 NME6 NMNAT1 NMUR1 NNMT NOL11 NOL9 NOMO2 NOP10 NOP58 NOX4 NOXA1 NPAT NPEPL1 NPSR1 NPTN NPTX2 NPTXR NQO1 NR1D2 NR2E3 NR2F1 NRBF2 NRG2 NRIP3 NRTN NRXN2 NSD1 NSF NSUN3 NT5C2 NT5M NTAN1 NTN5 NUAK1 NUBPL NUCKS1 NUDCD3 NUDT14 NUDT5 NUDT7 NUDT9 NUP210 NUP88 NXPH1 NXPH3 NYNRIN OAF OBSCN OGFOD2 OGFR OLFM2 OLIG3 OPA3 OPTN OR10J5 OR11H1 OR13C3 OR13C5 OR2D2 OR4D9 OR52N4 OR5M10 OR8S1 OR9Q2 OSBPL1A OTX1 OXT PA2G4 PABPC4 PABPC5 PACSIN2 PAIP2 PAK1 PALM PAPOLA PAPSS1 PAQR4 PARP1 PATE2 PAWR PBX1 PCCA PCDH19 PCDHA1 PCDHGB6 PCGF2 PCIF1 PCLO PCM1 PCMT1 PCMTD1 PCYOX1 PDCD4 PDCD5 PDCD6 PDE7A PDGFA PDHB PDK4 PDPR PDSS2 PEBP1 PEG3 PER3 PEX10 PFDN5 PFKL PGAM2 PGAP3 PGLYRP3 PGM3 PGRMC2 PHACTR2 PHF12 PHF13 PHF20 PHGDH PHIP PHKA2 PHKG2 PHYHD1 PI4K2B PI4KB PIAS1 PIAS4 PIGA PIGC PIGZ PIK3IP1 PIK3R3 PIP5K1B PIP5K1C PJA1 PKD1 PKNOX1 PLAC8L1 PLAGL1 PLCB2 PLCD1 PLCH1 PLCXD1 PLD2 PLEKHA1 PLEKHA7 PLEKHG1 PLEKHG3 PLEKHG4 PLEKHM1 PLP1 PLS1 PLXNA1 PLXNA3 PLXNB2 PMF1 PMPCB PNPLA2 PNPO PNRC2 POGK POLB POLM POLR1B POLR1C POLR2A POLR2B POLR3A POLRMT POM121 POMC POMP PON2 POP4 POU2F1 POU2F2 PPCS PPDPF PPIC PPM1J PPM1M PPP1CB PPP1CC PPP2CA PPP2R2A PPP2R3B PPP2R3C PPP6C PRDX4 PRICKLE1 PRKAA1 PRKAG3 PRKCD PRKCE PRKCQ PRMT2 PROX1 PRPF31 PRPS2 PRPSAP2 PRR15 PRR20C PRR22 PRRG1 PSMA1 PSMA3 PSMA4 PSMA5 PSMA6 PSMC5 PSMC6 PSMD14 PSMD4 PSMD6 PSME4 PSPN PTCD2 PTCH1 PTCHD1 PTEN PTGR3 PTMS PTPMT1 PTPN1 PTPN11 PTPN12 PTPN23 PTPN4 PTPRD PTPRK PTS PUF60 PUM1 PYGM RAB10 RAB11FIP3 RAB1A RAB21 RAB3GAP1 RAB5B RAB6A RAB7B RAB8A RAB8B RAB9A RAB9B RABGAP1 RABGGTB RABL3 RAD21 RAI1 RALY RARG RARS2 RASA1 RASAL2 RASGRP4 RASSF6 RAVER1 RB1CC1 RBM10 RBM15B RBM25 RBM39 RBM45 RBM4B RBM5 RBX1 RCE1 RCN1 RDH10 RDH11 RDH13 RDH14 RDX REG3A REN REXO2 RFNG RFPL4A RFX1 RFX7 RGMA RGP1 RGS2 RGS4 RGS7 RHEB RHOA RHOQ RHOT2 RIN2 RIN3 RING1 RINL RNASEH1 RNASEH2C RNASEK RNF103 RNF13 RNF130 RNF138 RNF141 RNF145 RNF149 RNF157 RNF180 RNF2 RNF20 RNF208 RNF215 RNF220 RNGTT RO60 ROBO2 ROBO3 RPA3 RPAP2 RPAP3 RPGR RPL21 RPL36AL RPL37A RPL5 RPS14 RPS15 RPS27L RPS29 RPS3 RPS3A RPS5 RPS6KB1 RPUSD4 RRAGC RSL1D1 RSL24D1 RSPRY1 RSRC2 RTN4 RTP4 RUNX1T1 RWDD2A RYBP S100P SAFB SAFB2 SALL2 SAMD1 SAMD4B SAP30L SAR1B SARM1 SART1 SAT1 SAT2 SCAF1 SCAMP1 SCFD1 SCN2B SCO1 SCOC SCUBE2 SCYL2 SDAD1 SDCBP SDHB SDHD SDK1 SDK2 SEC11C SEC23B SEC24C SEC61B SEC61G SEMA3D SEMA4A SEMA4F SEMA6C SEPHS2 SERINC1 SERPINA11 SERPINB7 SERPINF1 SETBP1 SETD1A SETD1B SETD2 SETD3 SETDB1 SF1 SF3B2 SF3B4 SFI1 SGK1 SGPP2 SGSH SGSM2 SH2B1 SH3BGRL SH3BP1 SH3BP4 SH3D19 SH3GLB1 SH3GLB2 SH3KBP1 SHOC2 SHROOM3 SIK1 SIN3B SIX1 SLC14A1 SLC16A3 SLC17A7 SLC19A2 SLC22A17 SLC23A2 SLC25A1 SLC25A18 SLC25A36 SLC25A42 SLC25A44 SLC27A1 SLC29A2 SLC30A4 SLC30A5 SLC30A9 SLC31A2 SLC32A1 SLC33A1 SLC35A3 SLC35A5 SLC35B3 SLC35F5 SLC38A2 SLC39A7 SLC47A1 SLC7A1 SLIT2 SMAD7 SMARCB1 SMARCC2 SMO SMPDL3A SMUG1 SNAPC3 SNAPIN SNF8 SNRNP27 SNRNP35 SNRNP70 SNRPA SNRPA1 SNRPC SNRPD3 SNRPF SNTB2 SNX3 SOBP SOCS5 SOCS7 SOD3 SORBS2 SORBS3 SORCS2 SORCS3 SOX12 SOX13 SOX4 SP5 SPCS2 SPDEF SPIN1 SPN SPOP SPPL2A SPTAN1 SPTBN5 SRBD1 SRGAP1 SRP54 SRP9 SRPK1 SSB SSBP1 SSBP3 SSH1 SSR1 ST13 ST6GAL1 STAC3 STAG2 STAMBP STAU1 STAU2 STIM2 STK25 STK3 STOM STOX2 STRAP STRN STX12 STX1A STX8 STYK1 SUCLA2 SUCLG2 SUCNR1 SUGT1 SUPT5H SUPT6H SWAP70 SYNCRIP SYNGR1 SYNJ2BP SYP SYTL1 TADA2B TAF6 TAF7 TAL2 TAOK1 TAS2R10 TAT TBC1D13 TBC1D15 TBC1D16 TBC1D17 TBC1D24 TBC1D3C TBC1D3G TBC1D3I TBC1D7 TBK1 TBKBP1 TBPL1 TBX21 TCEA2 TCEAL2 TCEAL8 TCF20 TCF3 TCF4 TCF7L1 TCF7L2 TDRD7 TECPR1 TECR TEF TEKTL1 TESK1 TESK2 TFB1M TFB2M TFF3 TFRC TGFBRAP1 TGIF2 TGM6 THOC6 THOC7 THSD4 TIAM2 TIMM22 TIMM23 TIPARP TLE5 TLR5 TM7SF3 TM9SF2 TM9SF3 TMBIM1 TMCO1 TMED4 TMED5 TMED7 TMEM106C TMEM109 TMEM121 TMEM126A TMEM126B TMEM14B TMEM161A TMEM167A TMEM183A TMEM184A TMEM185A TMEM201 TMEM222 TMEM39B TMEM41B TMEM44 TMEM52 TMOD4 TMSB15A TMX1 TNFAIP1 TNFRSF10B TNFRSF13B TNFRSF13C TNFSF10 TNS3 TOP2B TOP3A TOX TPCN1 TPRKB TPSAB1 TPSB2 TPSG1 TRAF3IP3 TRAPPC6B TRIAP1 TRIM14 TRIM2 TRIM28 TRIM38 TRIM41 TRIM62 TRIP11 TRIP12 TRIP6 TRMT2B TRMT61A TRNT1 TRO TRPC1 TSC2 TSEN54 TSPAN13 TSPAN32 TSPYL1 TSPYL2 TSPYL6 TTC14 TTC17 TTC31 TTLL3 TTYH2 TUBA1B TUBG2 TUBGCP6 TUT1 TXNDC17 TXNL4A TYW2 UAP1 UAP1L1 UBA1 UBAC2 UBAP2 UBAP2L UBASH3A UBE2A UBE2D3 UBE2E1 UBE2E2 UBE2N UBE2O UBE2Q2 UBE2V2 UBE3A UBL4B UBLCP1 UBOX5 UBQLN1 UBQLNL UBXN4 UBXN6 UCHL3 UCKL1 UFSP2 UGDH UGP2 UNC5B UNKL UPF2 UQCRC2 UQCRHL UROD USF2 USO1 USP11 USP16 USP33 USP38 UTP15 UTP23 UTP6 UVRAG UXS1 VAMP2 VAMP7 VASH1 VBP1 VCP VCPIP1 VDAC1 VKORC1L1 VMAC VN1R1 VPS28 VPS29 VPS35 VPS36 VPS52 VWA2 WAC WDFY1 WDR48 WDR5 WDR59 WDR6 WDR70 WDR73 WDR87 WHR1 WNK2 WNK4 WNT10A WNT3 WNT5B WNT7B WRNIP1 WWP1 XCL2 XPC XPNPEP1 XPO1 XPO6 XPR1 XRCC3 YBX1 YIPF1 YJEFN3 YTHDF2 YTHDF3 YWHAB YWHAQ YY1 ZBTB17 ZBTB20 ZBTB40 ZBTB43 ZBTB46 ZBTB47 ZBTB7A ZC3H12B ZC3HAV1 ZCCHC7 ZDHHC14 ZFHX3 ZFP14 ZFP36L1 ZFP82 ZFPM1 ZFR ZFYVE28 ZMAT1 ZMPSTE24 ZMYM2 ZMYM3 ZNF121 ZNF135 ZNF136 ZNF143 ZNF148 ZNF219 ZNF223 ZNF234 ZNF275 ZNF277 ZNF280B ZNF282 ZNF292 ZNF302 ZNF311 ZNF318 ZNF319 ZNF320 ZNF324 ZNF331 ZNF335 ZNF337 ZNF34 ZNF362 ZNF385A ZNF395 ZNF423 ZNF462 ZNF470 ZNF471 ZNF500 ZNF503 ZNF519 ZNF526 ZNF557 ZNF562 ZNF573 ZNF585A ZNF600 ZNF618 ZNF621 ZNF622 ZNF641 ZNF646 ZNF660 ZNF683 ZNF689 ZNF70 ZNF746 ZNF763 ZNF773 ZNF827 ZNF830 ZNG1A

Column: medi-104-e45362-s001.xlsx-S1-Unnamed_1
Genes (149): ACHE ADORA1 ADORA2A ADORA3 ADRA1D ADRA2A ADRA2B ADRA2C ADRB1 ADRB2 ADRB3 AGTR2 ALOX12 ALOX15 ALOX5 AR AVPR1A BCL2 BCL2L1 BDKRB2 BRCA1 CA2 CA4 CALCR CASP1 CCKAR CCND1 CCR2 CCR4 CCR5 CEBPB CHRM1 CHRM2 CHRM3 CHRM4 CHRM5 CNR1 CREBBP CTNNB1 CTSG CXCR1 CXCR2 CYP1A2 CYP2A6 CYP2C19 CYP2C9 CYP2D6 CYP2E1 CYP3A4 CYSLTR1 DAO DRD1 DRD2 DRD3 DRD4 DST DYRK1A EDNRA EGFR ELANE EP300 ERBB2 ESR1 ESR2 ESRRG FLT1 FOXA1 FYN GABRA1 GABRB3 GABRG2 GALC GLP1R GLS HDAC1 HMGCR HPGD HRAS HRH1 HRH2 HSD17B10 HSP90AA1 HTR2A HTR2B HTR2C HTR6 IGF1R KCNH2 KLK3 KRAS LCK LTA4H MAOA MAPK1 MAPK14 MAPK3 MAPT MC3R MC4R MC5R MED1 MMP1 MMP9 NCOA1 NCOA2 NCOA3 NCOR1 NCOR2 NFE2L2 NPY1R NPY2R NR3C1 NRIP1 OPRD1 OPRK1 OPRM1 PDE5A PLEC PPARG PPP3CA PRKCA PTAFR PTGS1 PTGS2 PTPRC RAN RHEB RNF14 RORC RPS6KA3 RXRA SHBG SIGMAR1 SLC6A2 SLC6A3 SLC6A4 SP1 SRC SRD5A1 SRD5A2 SULT1C4 TACR1 TACR2 TBXAS1 TDP1 THRB TMPRSS2 TSHR VIPR1

Column: medi-104-e45362-s001.xlsx-S1-Unnamed_2
Genes (11): ADORA3 AR CCND1 EP300 HSP90AA1 IGF1R MAOA NCOA3 NCOR2 NFE2L2 RHEB

Column: medi-104-e45362-s001.xlsx-S3-TableS3_Important_genes_of_three_machine_learning_models
Genes (6): ADORA3 AR CCND1 HSP90AA1 MAOA NCOA3

Column: medi-104-e45362-s001.xlsx-S3-Unnamed_1; medi-104-e45362-s001.xlsx-S3-Unnamed_2
Genes (6): ADORA3 AR HSP90AA1 IGF1R NCOA3 NFE2L2
